Gene lists read by software from the paper's tables and supplementary files (Rummagene). Names were converted to human gene symbols, whatever the organism studied; row order is not kept.

Genes (6): TGM1, TGM2, TGM3, TGM4, TGM6, TGM7
Column: BCJ-482-09-BCJ20253061.nxml-Table_1-Unnamed_0

Paper: PMC12203974
